Paper: PMC12010175
Gene lists read by software from the paper's tables and supplementary files (Rummagene). Names were converted to human gene symbols, whatever the organism studied; row order is not kept.

Column: can-19-1859.nxml-Table_2-Gen
Genes (22): ERCC3, ERCC1, ERCC6, WRN, ATM, EPCAM, PMS2, BRCA2, RAD51, RAD50, AIP, FANCM, MLH1, FANCA, SDHA, BRIP1, RB1, RAD51C, TP53, MUTYH, CHEK2, BRCA1
